Gene lists read by software from the paper's tables and supplementary files (Rummagene). Names were converted to human gene symbols, whatever the organism studied; row order is not kept.

Genes (197): RECQL4 RBBP8 MMS19 RAD50 ANTXR1 RNF168 XRCC4 XRCC1 MRPL36 H2AX MSH4 PRPF19 NEIL2 XPA FANCD2 PRKDC APLF CCNH XRCC2 RAD54B ERCC3 ENDOV RAD51D FANCB SEM1 TOP3B NBN APEX1 RAD23B REV1 RAD51 HLTF FANCM SMUG1 RDM1 KCNV1 SSBP1 MSH5 CETN2 BARD1 RRM2B UIMC1 UVSSA ERCC1 UNG ERCC4 RNF4 XRCC6 RPA3 POLB RPA1 FANCL RNF8 EME1 XPC RHNO1 PALB2 DDB2 CHEK1 MSH3 DEFB118 FANCC FANCG POLL FANCE TP53BP1 ALKBH3 MPG ERCC2 ATRIP NEIL1 GEN1 ENTHD1 RAD23A MSH6 DCLRE1B EXO1 FAAP20 BACH1 SLX4 POLD3 PARP1 SETMAR WRN NHEJ1 PMS1 TREX2 CDK7 CHEK2 PNKP POLR1A DUT POLG INTS2 FANCA PCNA LIG3 RAD51B TOP3A NABP2 FEN1 SPRTN MSH2 ABRAXAS1 FAAP24 CSH2 NOTO ALKBH2 SHPRH RAD17 MRE11 GTF2H5 MAD2L2 RAD51C XRCC3 TOPBP1 DMC1 POLD1 TDG INTS3 MBD4 GTF2H2 PARP3 APTX FAN1 POLH UBE2N DCLRE1C POLQ UBE2B RAD9A SPO11 PARP2 BLM CLK2 MPLKIP BRCA2 SLX1A MUS81 NTHL1 POLE CSH1 RECQL5 DCLRE1A DDB1 BRCA1 INSL6 HELQ MDC1 MNAT1 PER1 POLI NABP1 FANCI INTS1 RPA2 NEIL3 POLM EME2 UBE2A APEX2 GTF2H3 LIG4 RPA4 GTF2H1 SSBP2 MLH3 POLD2 RECQL POLD4 XRCC5 RAD52 MUTYH UBE2V2 INIP PMS2 CHAF1A REV3L NUDT1 GTF2H4 RAD18 POLR1B XAB2 FANCF ATRX MGMT POLN PAXIP1 DNA2 OGG1 ATM TENT4A PRMT1 MLH1 TREX1 ERCC5 HUS1
Column: 12885_2025_15104_MOESM1_ESM.xlsx-Library_sgRNA_Sequences-CELLECTA_Custom_Pooled_sgRNA_Library; 12885_2025_15104_MOESM1_ESM.xlsx-Annotations_for_NGS-Gene_Symbol

Genes (98): FOXO3 HSPB1 ATP5F1A PRKAR1A RPS6 ATG4B DNMT1 MLKL SOD2 BRAF MLANA RPS6KA1 ERCC4 FANCD2 RPA2 HSPD1 RPTOR CIITA PPIF SOD1 GAB2 ATM VAV1 BIRC3 SMAD4 H2BC3 CDKN1A PRKCA VHL GGPS1 VDAC1 EZH2 PKMYT1 CCND1 INSR PIK3CA GLI1 SDHB CHEK1 GLUD1 CRABP1 DVL3 EIF2AK3 ZEB1 NAPSA DUSP6 MSH2 MLH1 RB1 FLCN ATRX MACC1 JAG1 BCL2A1 COPS5 CD74 H2AX EEF2K LCN2 STAT1 FOXM1 EGFR CREB1 MRAP H3-4 SDHA MTOR CD276 ULK1 PLCG1 PHGDH DUSP4 AKT1 DIABLO POLG BRCA1 PHLPP1 PAX8 KAT2A HNRNPK ATR PRMT1 DPP4 PMS2 CDK9 PARG CANX CDK1 S100A4 CDC6 PDCD4 MSI2 H3C1 RIPK1 CDH1 RICTOR COX4I1 HSPA5
Column: 12885_2025_15104_MOESM4_ESM.xlsx-PRMTi_1_µM_vs_ctrl-Gene_Name

Genes (268): MS4A1 GYS1 DUSP6 PARG BABAM1 CCNB1 HLA-DRA ERBB2 EIF4EBP1 H2AX ESR1 PRKAA2 POU5F1 EEF2 TRIM25 H3-4 TRIP13 CIITA EIF2AK3 MR1 KAT2A EIF4E PDCD4 GLUD1 RAD17 CD276 MTSS1 PTPN11 FLCN PIP4K2B PGR MSI2 STAT1 VTCN1 RPS6KB1 LCN2 INSR SRC COPS5 PRMT5 XRCC1 YTHDF3 YTHDF2 MCL1 WTAP NF2 FOXO3 PHGDH PTK2B PDCD1 CCND1 AURKA HSPB1 YBX1 JUN MACC1 DYRK1B NR3C1 PGM1 EPHA2 COL6A1 ERCC5 MKNK1 BRAF KDR MITF BCL2A1 SIRPA ATG4B ARAF MLKL PIK3CA H3C1 CHD1L PRC1 SDHA PDHA1 ZAP70 HES1 FANCD2 ATM WEE1 PTEN CD274 STAT3 RPA2 COX4I1 TWIST1 PYGM RB1 GAB2 MFN2 LDHA LYN TP73 CCND3 CHEK2 ATP5PD HIF1A YAP1 NRAS CASP3 STMN1 RAB25 SRSF1 RPS6KA1 PLK1 FGFR1 ATG5 DVL3 SLFN11 TSC2 DUSP4 NKX2-1 COG3 ANXA7 XIAP ZEB1 RAD51 CD44 GLI3 MRAP SMAD1 GCLM BIRC3 H2BC3 CDK9 MDK ULK1 UQCRC2 MUC1 TFAM PEA15 XPA MYH11 BAD HSPA5 WIPI1 PMS2 ITGB1 TRAP1 ATR GCLC SLC16A3 CASP8 KIT EGFR INPP4B MSH2 CCNE1 LAD1 DLAT PIK3CB PDPK1 TGM2 DPP4 NOTCH3 EIF4G1 SOD1 PRKAR1A ESRRA JAG1 IGF1R YWHAE SYP SMAD4 PLCG1 POLG SOX2 BRD4 DIABLO RPTOR NRG1 CDC25C PRMT1 SOX7 PKMYT1 ATG7 ALKBH5 NOTCH1 DDR1 PTPRC NQO1 ACVRL1 E2F1 TRIM24 FASN ADAR MAPT BBC3 GGPS1 PHLPP1 CDC6 TUFM NDUFB4 ATP5F1A FTO ITGA2 AKT2 MAPK7 VDAC1 SERPINE1 MAPK14 CDK1 DNMT1 CREB1 WIPI2 JAK2 KEAP1 CA9 SLC1A5 CDH2 TFRC SMAD3 ERCC1 ABL1 BRCA1 FOXM1 PPIF NR2F2 MDM2 SDHB HSPA9 RIPK1 HK2 FOLR1 RAF1 LIG4 ARID1A SGK3 RICTOR EEF2K TNFRSF12A AURKB CD74 CDKN1A MAPK8 ATG3 VAV1 CHEK1 GATA3 SOD2 MYH9 HSPD1 CDKN1B MTOR RRM2 RPS6 AKT1S1 GSK3B PRKCA VHL MLH1 ERCC4 NAPSA EZH2 AKT1 SGK1 PREX1 RAD23A IRF1 DAPK1 ATRX ACSL1 GLI1 TUBA4A UVRAG MYC
Column: 12885_2025_15104_MOESM4_ESM.xlsx-PRMTi_10_µM_vs_Ctrl-Gene_Name

Genes (91): LCN2 VDAC1 DPP4 ERCC4 GLUD1 SDHB PRMT1 MRAP FLCN CREB1 COX4I1 GAB2 STAT1 KAT2A H3-4 PIK3CA RICTOR PRKAR1A CD276 RPA2 MACC1 GLI1 JAG1 MLKL RPS6 RB1 DUSP6 PPIF RPS6KA1 BCL2A1 PLCG1 PDCD4 PHGDH ATP5F1A ATG4B H2BC3 SMAD4 VAV1 ATRX CDK9 PMS2 GGPS1 FOXM1 EZH2 DNMT1 PHLPP1 PKMYT1 MLH1 HSPB1 COPS5 ATM H2AX PARG HSPD1 RIPK1 MTOR ULK1 BRAF BRCA1 ZEB1 SOD2 ATR SDHA DIABLO EGFR POLG PRKCA VHL CD74 CIITA EIF2AK3 CHEK1 H3C1 CDKN1A MSI2 RPTOR MSH2 FANCD2 DVL3 FOXO3 CCND1 CDK1 DUSP4 INSR EEF2K AKT1 BIRC3 NAPSA HSPA5 CDC6 SOD1
Column: 12885_2025_15104_MOESM4_ESM.xlsx-102_common_DEPs-Gene_Name

Paper: PMC12584455
